Paper: PMC2841345
Gene lists read by software from the paper's tables and supplementary files (Rummagene). Names were converted to human gene symbols, whatever the organism studied; row order is not kept.

Column: v1.xml-Table_1-Ensembl_ID; v1.xml-Table_1-Gene
Genes (28): NUP50, AKAP12, ABCC4, ETV6, DCLK1, EPSTI1, ATP8A2, FGF14, COTL1, CLYBL, KLF12, WWOX, CBFA2T3, LARGE1, LATS2, OLFM4, LGMN, FAF1, SLC35F1, SMOC1, MIPEP, PCDH9, ZC2HC1B, CDKN2C, RASA3, LHFPL6, PCCA, BIRC3
